Paper: PMC13585734
Gene lists read by software from the paper's tables and supplementary files (Rummagene). Names were converted to human gene symbols, whatever the organism studied; row order is not kept.

Column: Table1.xlsx-Genes_multiple_events-geneSymbol
Genes (256): SZRD1 KATNA1 AREL1 MFSD8 TECRL CAMTA2 AQP7 ITGA7 MCCC2 ACBD5 MYL2 MYOM1 GALT LDB3 ABLIM1 IL6ST TCTN1 SCRN3 D2HGDH FYRD1 SENP2 MTUS1 CTDSP1 WARS1 UNG HMGCL ABCC9 HMGN1 FN1 PCCB NEBL PFDN5 CTPS1 MAMDC4 GPAA1 PAPOLA APBB3 EPB41 TOM1L2 PKP2 MARK3 MRPS18C RPN1 NDUFV2 SSBP2 FYB2 MYOT NUAK1 ZNF875 NME7 LYPLA1 NR2C1 CACNA1C SNRNP70 MRI1 ADHFE1 KIAA0319L NPLOC4 TNPO1 GTF2A2 ASB15 PXDNL TTN TSPAN32 SORBS1 SRP72 PRUNE1 INPP5K SNAPC3 ZNF532 OBSCN CTNNA3 ACACB CTNNB1 TPM1 VMP1 TMEM143 IPO13 RBIS ZNF346 MBD1 PRMT7 PPA2 PRKAG2 MYOM3 CTSB SORBS2 U2AF1L4 ACAT1 ECE1 TMEM126B ADD3 LRRFIP2 TBCE SFXN3 HDAC11 SELENBP1 MYL7 SAAL1 NSD2 DMPK SPPL2A NLRP1 MRPS15 PRPF39 ABCF3 PDLIM3 TSC1 FBRSL1 ANKRD10 CREM OSBPL1A SYTL3 RWDD3 ANKRD12 UBE3A GCOM1 ZZZ3 AMT ATP6V1D HSF4 INF2 DMD CAMK2D RUFY3 SRSF5 NASP DHRS3 RNF123 CTBP1 MAP4 MFF ALKBH6 PREPL USP53 CSDE1 RAD51C FCHSD2 PHYHD1 UTP6 PSMD1 DCAF6 DARS1 LSM14B QTMAN NEXN TM7SF2 PFKM PINK1 SKIC3 FNBP1 TMEM120A ARHGEF17 VEGFB ADK TRPM4 ZBTB48 CAPRIN2 RIC8B NUDT7 ATG10 PPP1CA EMCN ST7L B4GALT1 SCFD1 HDAC10 ABI3BP RPS24 PPP3CB SUGP2 PAFAH2 EIF4G3 RPAIN CMYA5 HSDL2 SLTM DDX5 RPS12 ACAP3 GNAS RARS2 VPS35L SEC31A PTBP1 HERC1 MYL6 FBXW4 LTBP1 HMGN3 LARGE1 PDS5A SCMH1 PNPLA8 GIT2 EZH1 RELA FIP1L1 ARIH2 ART3 FHOD3 SERPING1 ANKRD1 NARS2 PDE8A MAPKAPK5 ZFYVE27 FKBP5 USP34 BSDC1 CLN3 ATG4D RBM39 MTRF1 DHDDS TANGO2 PMS1 SDR39U1 TLK2 MYH6 PPARD CPVL LTBP4 PTK2 MORF4L2 SNRPN PALLD PITPNA SGMS1 METTL26 HPS1 AP4B1 RABEP1 ASAP1 RPLP0 SLMAP SLC37A3 MLIP LMO7 SUMF2 USP28 MOCS2 TMEM116 VPS36 DVL3 ENOSF1 MYBPC3 ACTN2 IFT122 MLF1 TPCN1 TMEM164 ARHGEF7 SUN1 ACADM BCO2

Column: Table1.xlsx-MXE_multiple_genes-geneSymbol
Genes (200): SELENBP1 KIAA0319L CSDE1 AREL1 MYOM1 RWDD3 ZNF532 SNAPC3 CTDSP1 TTN SCMH1 ZNF346 RAD51C UTP6 PINK1 MYL2 MYOM3 FHOD3 PSMD1 PALLD ST7L RABEP1 ACADM PITPNA CAMTA2 NLRP1 NR2C1 MYH6 ITGA7 ARHGEF17 PPP3CB ACBD5 TMEM120A CTBP1 IFT122 PPP1CA MAPKAPK5 DMD ACACB SNRPN NASP D2HGDH ABCF3 CPVL TSC1 USP34 TSPAN32 SKIC3 TANGO2 NEXN TM7SF2 TMEM164 GIT2 DCAF6 ECE1 LYPLA1 FKBP5 AMT AQP7 MTUS1 SORBS1 TRPM4 NDUFV2 BSDC1 ZBTB48 EZH1 CAMK2D ACAP3 PPARD SPPL2A PRUNE1 ENOSF1 EPB41 ADHFE1 SENP2 SLMAP OSBPL1A SRP72 ACTN2 HERC1 PHYHD1 PKP2 PDE8A HMGN1 B4GALT1 HDAC10 PRMT7 VMP1 PFKM ACAT1 TECRL ZZZ3 ABLIM1 MYBPC3 SGMS1 APBB3 VPS36 METTL26 UNG RIC8B FBRSL1 TCTN1 SSBP2 ANKRD12 PMS1 MFF CACNA1C PCCB VPS35L INPP5K ZFYVE27 SFXN3 HDAC11 USP28 TBCE BCO2 ADD3 ATG10 MBD1 SUMF2 CTNNA3 NEBL MRPS15 SLTM ASB15 USP53 PDLIM3 NPLOC4 SCFD1 LTBP4 RNF123 ABI3BP EIF4G3 PAFAH2 SCRN3 LTBP1 CREM MFSD8 GCOM1 PRKAG2 DVL3 MAP4 PAPOLA IL6ST PTK2 VEGFB QTMAN MARK3 RPS12 RARS2 TOM1L2 LARGE1 ALKBH6 RPN1 MTRF1 PPA2 CMYA5 MYOT MOCS2 KATNA1 RELA SLC37A3 ADK NUAK1 LRRFIP2 DHDDS EMCN ART3 SERPING1 LDB3 DDX5 FCHSD2 ATP6V1D LSM14B INF2 SAAL1 SUN1 PNPLA8 OBSCN TPCN1 FBXW4 AP4B1 SYTL3 HSDL2 TNPO1 HMGCL PDS5A ANKRD1 NARS2 ARIH2 DARS1 PXDNL FYB2 MLIP DHRS3 IPO13 NME7 ARHGEF7 ASAP1 TMEM116

Column: Table1.xlsx-Strict_DAS_events-geneSymbol
Genes (1260): IMMT HDAC9 SNX14 WASHC4 PLD1 SSH2 ARHGEF10L KANK1 BID PITPNM1 ANKRD1 HSP90B1 FBXO27 TUSC3 PTBP1 LPIN1 PSMD13 LTBP1 ART3 ISOC2 PIGT PEX1 P3H3 CAPN10 OSBPL5 PANK4 METTL5 U2AF1L4 CHD3 SRL TAFAZZIN GALNT10 POLD2 TBC1D4 MOK MIEF1 PFKM KANK2 NCDN KIF13B HMGN1 EIF2D USP53 SOBP RYR2 STARD3 ANP32E TCFL5 PCCA SLC25A19 COG4 KATNA1 CTC1 UBE3C MCAM MED14 TMEM14B CAMK2G GAPDH DNPEP ACTR2 DMD INTS8 UBP1 TRPT1 TAOK2 GPBP1L1 KANSL3 USP14 PFDN5 PARL SENP1 RBM27 SETD2 MIPEP SF1 BAZ2B BCAS3 NR2C1 FSAF1 TK2 QTMAN INPP5K LYPLA1 MALSU1 STAT6 COL15A1 USF2 CAMK2B PRRX1 SECISBP2 MYOM3 ANXA6 TULP3 N4BP2L1 CCM2 GIT2 KIF1C IWS1 STARD13 ARL6IP1 DENND3 TMEM144 ABI3BP ZNF346 SNX5 PPHLN1 NPLOC4 LAS1L SMURF2 PCCB RYK CWF19L1 TBC1D15 NARS2 RPLP0 PPP2R2A MROH1 KIF16B DPP9 USP15 FKBP5 CSPG4 SMAP1 VDAC3 TBC1D22A WDR31 KLHL3 ROBO4 EFEMP1 FUS OPTN ASCC1 ADIPOR1 COX7B AFG3L2 GGA3 GSR ACP1 ERLEC1 TGFBR3 TNNT3 GDE1 HACL1 DHX30 CBX5 BCLAF1 CTSB LSM14A GNE KDM1A CLK3 TFDP1 ANKRD39 PHLDB1 HDAC7 FAM13A UGP2 ICMT IFNAR1 CEP63 EXOC1 SLC25A3 SSBP2 ETFA UNG MAPK9 TBC1D1 LRRFIP2 SYTL3 PKP2 STX2 USP28 SORBS1 EI24 BRD2 PHKA2 SRP72 SEC63 CASQ2 VPS33A NQO2 OSBPL1A KDM3A VPS8 POLR1A OPLAH CHN1 TBCD GPAA1 PPP1CA SLC2A11 LAMA4 POMGNT1 FAHD2A CREBBP SCARA5 DECR1 ACE2 PDPK1 NADK HSDL2 MOCS2 HBS1L RIC3 RNF10 FANCL CTSL TRIP12 MCM3AP HADH NIBAN1 FAM177A1 ITGB3BP ZBTB16 AKAP8L CARD19 ZSWIM7 SRSF5 SEC11A TAF6 FIP1L1 DEMA1 RGS6 ENAH B3GLCT RAD51C NFATC2IP MED13L TM7SF2 MLIP PPP3CB PSMD1 DPM1 PIBF1 CSDE1 DPY19L2 PTH1R BPNT2 TMEM170A GABPB2 NF2 EIF4G3 RGP1 TPM3 NME7 MYO18A LRRC40 NBN CRBN NSD2 SOS1 METTL26 FAM131A GORASP2 TAF13 ZNF875 MRPL12 SIGIRR AREL1 AACS TMEM63B NDUFB11 DNAJB4 IMPDH1 SLC37A4 GATB SMARCC2 SLF2 PPP1R21 P3H1 TEX264 RBMS1 ATP6V1H SH3PXD2A LARGE1 CBFB PIGX ADA RILPL2 ORC3 PABPC4 NUP153 BCO2 PHYHD1 B4GALT2 PEX7 RIC8B RNF123 SLC25A28 IFT88 FYRD1 DBT THYN1 MAP3K7 LMBRD1 IDS SUGP2 RANBP3 ABTB1 PTGES3L-AARSD1 MEGF8 PPOX ZFPL1 TTN IBTK DIP2A BRD9 DNAJA2 PNPLA8 FHOD3 UBXN11 PCNX1 TJP2 FBXL5 MATR3 ASL OBSL1 COA1 SORBS2 MAN1B1 ZNF76 HADHB WIPI1 IFT172 PRKRA TMEM120A PPARA DTX3 SPATS2L CTSD RSRC1 DPH5 SGMS1 SEC16A NEMF TNXB GLE1 CD44 CD163 ENOSF1 SPG7 SESN1 VPS36 NUBP2 ATG4D PICALM ZDHHC6 MINK1 SOS2 MRPS25 ECHDC2 FN3K PIGG DEK KCNAB2 EPB41 TUBGCP2 ZNF512 POMP MYOT PRADC1 NDRG4 HDAC10 SLC39A9 CLCN3 PITPNA TOMM40L C1QTNF1 GPCPD1 CTDSP1 USP33 TESK1 GARRE1 LGMN KIF13A TMEM116 CADPS2 FAXDC2 CCDC141 RPL13 DDX3X SENP2 FERMT2 HIPK3 DDAH2 CTNNAL1 NPR2 SCFD1 ACAT1 COX6C RAPGEF1 KIAA1217 TOGARAM1 PECAM1 IL1R1 SSBP4 REV3L ADAM15 SDR39U1 CUL5 IPO13 SERPING1 TLK2 GSPT1 PXDNL HK1 DHX35 VRK2 DVL3 CLPB UBE2B HERC6 AMT ME2 GPN3 RPN1 PI4KB TPMT HDAC11 SCAF1 ST3GAL6 APP CREM POLL TARS3 ALG9 RFXANK SCRIB MAPKAP1 USP39 B3GALNT1 NASP SAAL1 RUFY3 UFM1 PNPT1 PAPOLA GET1-SH3BGR ARIH2 SPPL2A MRPL48 MEF2C HMCES DEAF1 MTHFSD APEH MYOZ2 RBM25 NUDT7 MCMBP ACTN2 MAP4 NEXN SLC25A32 MFF DYRK2 SNAPC3 RPS6KL1 ATM CHTOP LTBP2 RPN2 EDC4 MKRN1 CORIN HSPE1-MOB4 TEK EPC2 G3BP2 MCCC2 MRPS15 SUPT7L RCSD1 CTNNB1 UBLCP1 NUP88 RELA DYNC2LI1 EDEM2 AVL9 IL6ST CLINT1 DARS2 ARPC2 ENG WDR26 CMYA5 ACAP3 SLC41A3 INF2 ANKZF1 PINK1 FHL2 PHKG2 SBDS EPHX2 GTF2A2 WARS1 GCOM1 ESYT2 PPP6R3 TSLIG1 HGS ADD1 PCSK6 CACNA2D3 BTN2A1 BLTP2 TMEM143 FRY GNPTAB HIBCH MOV10 ABCF3 JOSD2 FLI1 ZNF208 CBLB DDX1 ACBD5 NCOA1 TNRC6A TMEM176A NUP133 GBA2 RNMT ARV1 PDE1C IL17RC CABIN1 OGDH PPP4R3B ARHGEF17 GSTO1 GIN1 ZCCHC10 BCL2L13 PUS7 PRKDC SLMAP PPP1R16A DIS3L2 DGLUCY SKIC3 PSMA4 SMARCD3 RBM39 TRAPPC8 PAFAH2 FAHD2B GOLGA2 RPL11 INTS14 KANSL2 DENND5A EIF2B3 USP19 CFLAR PUM1 VPS16 ST7L PDCD10 ZNF266 ZNF532 PIGQ SPATA6 PRUNE1 PILRB SCP2 PREPL STX16 GSE1 LIAS ELAC2 KLHL24 TPRA1 MRPL39 VPS35L ARHGAP21 CPTP DMPK SLC37A3 UBQLN1 MPPE1 TMEM71 PTPN21 WDTC1 UIMC1 ERCC1 PLSCR3 LDLRAD4 TRIM55 KLHL21 RNF41 SAMD4A PLEKHA6 METTL3 SLC30A6 WDR91 PDS5A OBSCN ITPKC UBAC2 FNBP1 NHLRC3 MDH1 SPATA20 ATP10D ABI2 NRAP MACF1 MRPL11 ST7 NDUFV2 DMTN NCAM1 TMEM164 FN1 UNC5B BTNL9 MARK3 ANKRD10 D2HGDH MORF4L2 RNF207 DNM2 CALD1 TRIM37 COP1 PBXIP1 MAPK4 ECM2 LAMP2 MAMDC4 MAPKAPK5 PXDN UBE2Q1 GK5 PIGP INTS1 ABCD3 BRD8 RMDN3 ADHFE1 PSMC6 RPS19 ARRDC1 PLXDC1 NUP54 KHDRBS3 EEPD1 USP47 SRSF2 DNM1L B4GALT1 TGFBI PLEKHB2 ATAD1 CACYBP ZDHHC17 ABHD14A SMU1 PDLIM3 MICU2 GKAP1 MYOM1 UCKL1 STK39 ZNF384 STX3 PTCD2 TYW3 SUCLG1 MAPDA PLAGL1 NAP1L1 MIB2 DAPK2 RERE HVCN1 TMEM131L INTS10 STXBP3 MFSD8 PPA2 SERBP1 SEC31A HNRNPA2B1 EIF2B5 PML NEDD9 SERINC1 AP3S1 UFSP2 TRDN CASKIN2 HERC1 IFT122 ATP5MC3 DNAJB12 CSGALNACT1 POLI TRPC4AP SLC30A5 CLIP2 ATP6V0A1 SENP7 NOTCH1 FCHSD2 PDE4DIP STAU2 TSPAN14 MBD1 SLC12A7 GNB1 ATP2C1 HNRNPA1 VMP1 IP6K1 FKBP11 YIPF4 CLIP4 DTNA SSR4 PHLDB2 DDX49 DARS1 TOR1AIP1 EXOSC1 OGFOD1 SCMH1 NCOR2 LDB2 TAP1 SCPEP1 TCF3 ITGB1BP2 SZRD1 SIPA1L2 PLA2G5 TMX3 DHTKD1 MLF1 DNAJC10 ITGA7 KDM4C FBXO22 PNPLA6 BCAR3 AKR1A1 HMGN2 LIFR EPB41L4A EXT2 ST3GAL1 VPS39 SNAP29 CARD8 ASPH MTUS1 DENND4B ABCD4 MRI1 TMEM147 ATXN1 EIF3H ADK MKS1 ZDHHC20 ALDH6A1 ZCCHC17 VPS26C KAT5 VWA8 PDXDC1 SLX9 AP4B1 RER1 DHX34 XPO1 CCDC186 COL5A1 MYO9B PDE8A SLC8A1 RABEP1 RPS6KC1 SETX MYBPC3 KIF22 USP25 CLIP1 UBE2I ANKRD27 LTBP4 MTFR1 NUDT8 SLC25A38 ADD3 PMPCB ARHGEF7 TMEM126B ANAPC16 HMGN3 DCAF1 SPG11 FAM227B KCTD10 SCARB2 MITD1 DGKG BABAM2 ECE1 PTMA TTC23 AIG1 OMA1 TMTC1 OCIAD1 TAX1BP1 ERP44 PHF12 GRIP2 PXDC1 SEPTIN4 TANC1 ZDHHC2 MAN2C1 CAMTA2 SLC25A26 MLLT10 ACAA1 DCTN6 CFAP61 SLC9D1 SH3GLB2 RAB3GAP2 CDK7 ZBTB48 DNAJC15 PLCB4 MADD RD3L INTS11 NUP85 FGF12 FAM13B SCAF4 VRK3 CTNNA3 GNAS POLK A2M MXRA7 MYPN KIAA1191 PUF60 RBM23 FAM149A PNISR MITF BBS9 POLG LUC7L3 ABCC9 MTRF1 CASZ1 CCS ARB2A ADCK2 CNOT4 TMUB2 COL21A1 SLC29A2 PDLIM5 EP400 FAM219B CTU2 CAST PSMC3 FSD2 LRIG1 PLCD1 PPIP5K2 ATE1 NUP43 DHRS3 RPS12 COPZ1 TM6SF1 ELP3 ADCK1 MYL6 GOLGA3 UBE2D4 ANKRD12 NAAA U2SURP ASAP1 RPL17 GSN SNRNP70 KLHDC3 RIN2 SLC35A1 RARS2 PMS1 PPRC1 EVI5 ABLIM1 SMTN NMRK1 MRPL42 PALLD C2CD3 SFXN3 HDAC8 AP2B1 USP36 ZFYVE27 NAA15 PRMT7 HEATR5A PPARD KPNA3 HIF3A NUBP1 TFDP2 HSPG2 TFRC VEGFB AQP7 NUP107 PEMT SUN1 AMY2B GALT DENR UBAP1 CARM1 CTBP1 DTNB TMEM94 ATP13A1 AXIN1 ARID1B ISCU RAB1A FAM149B1 GATD1 SDHA ACSL3 UTP6 DENND5B METTL17 DLST UTRN ATF7 PTPN2 USP48 SNRPN PTPRM HNRNPH1 EXOG ALS2 RSU1 BPTF OLFML2A UBXN1 BCL7B UQCRB RBBP7 CD46 PGLS PTPN23 BLVRB ABI1 MATCAP1 SLC25A30 CAPRIN2 YKT6 ITSN1 TRPM4 GRINA SEC61A1 ATPAF1 KLHL7 CAMK2D TASP1 SEPTIN2 CLK1 AP2M1 MTHFD1 EIF2S2 SELENBP1 PANK2 DDX5 TRABD ADGRF5 FYB2 TMEM33 PLIN5 PRKAG2 BSDC1 DYNC1H1 UPP1 ADH1B TMBIM1 IL32 SPIDR TSC2 LTBP3 NUDT22 ARHGAP33 MED12 LZTFL1 ALG5 HECTD1 IL11RA ERG PSMB1 SNX17 TSC1 RAMP2 WDPCP SLC47A1 PRRC2B TSPAN32 CPT1B ARID5A APBB3 DAP3 KANSL1L MYH6 AKAP9 ACOX3 PPP2R3C ZC3H14 ATP6V1D ARHGAP10 LSM14B SUMF2 LTBR FES MYL7 ARHGAP23 HAX1 HSF4 STK25 FLNA TNPO1 TPCN1 CHD4 PACSIN3 CYP20A1 MCFD2 NECAB3 TASOR RIPK1 MGLL DHDDS AKR1B1 ASB15 NMRK2 FBXO3 LARP1B ATP11A AKAP11 UBE3A WNK1 RALY ATG10 ATP6V0B LETMD1 CORO6 TRIP4 IP6K3 C1orf52 NAA10 USHBP1 DVL2 NEBL RAP1GAP2 ALKBH6 LMF2 YJU2B TCTN1 TBCE ACADVL PRKAR2A DCAF6 TTC27 ECI2 COL7A1 ARHGAP4 KREMEN1 ANKRD17 TNS2 MLPH XRCC6 ULK3 SENP6 RBIS GSTA4 ACSS3 NDFIP1 TALDO1 MYL2 EXOC6B DDX55 NID1 RABEPK SRRM1 ACTB THAP7 MYO15B PAXX HPS1 CDC42BPB TAF1C RNF121 NUP214 ANAPC7 F13A1 SCRN3 ALS2CL RAB6A TANGO2 EZH1 BLTP1 CPVL SLTM SEMA4D TXNDC15 FBXW4 TOM1L2 ZMYND11 MAP4K5 MPDU1 PRPF39 ALDH7A1 TPM1 RCC1L HP1BP3 GUF1 TBC1D5 KDM4B FOXN3 ZZZ3 PGAP3 TRMU SLC16A5 TECRL MPDZ ARSB SLC25A23 ASAH1 BRAT1 MSRB3 NIF3L1 FUOM TCP11L2 VCL GNS KALRN CTPS1 GET1 TMEM8B TENM2 AARSD1 CBX4 RANBP9 REPS1 POMT1 USP34 ACADM MRPS18C RWDD3 HMGCL LMO7 SPTAN1 MYL6B CLK4 INO80E DHX32 NLRP1 NAMPT TNNT2 FBXO25 NUAK1 PPIL3 NNT TNNT1 CLDND1 PTGES3L ACACB PTK2 TUBGCP6 RBBP4 EHHADH FBRSL1 LDB3 CD82 SYMPK LPCAT3 LARP7 ABCB4 CNOT1 NDRG2 KIAA0319L CCN5 ACSS2 PGGT1B ST6GALNAC4 MYZAP STX18 RPS24 TAF2 FLNC TYK2 LRRFIP1 NT5C2 LMCD1 LRSAM1 TFPI IPO9 HNRNPA3 EML2 ATXN2L SEMA3F PPP1R12A GRIPAP1 BIRC6 EMCN PDHA1 TSLIG3B KIZ ITGB1BP1 FXYD5 KIF1B UBE2Q2 ITGA6 EIF3L MAN2B2 ARL16 CACNA1C TMEM245 RPAIN GEMIN2 SYTL2 KARS1 ZFAND3 HAGH CALCOCO1 ARMC1 VIT NTN4 CLN3 DHX8
